Paper: PMC13721760
Gene lists read by software from the paper's tables and supplementary files (Rummagene). Names were converted to human gene symbols, whatever the organism studied; row order is not kept.

Column: mmc1.pdf-1-SMYD5; mmc2.pdf-8-SMYD5
Genes (39): AKR1C1, AKR1C4, ANKS1A, ANTXR1, AP2M1, APEX1, ARHGAP17, CCT5, DDX5, DIABLO, DOCK1, EARS2, EIF4B, EXOC1, EXOC3, GK, GK3, HPGD, MCTS1, MMRN2, MRPS25, NNMT, PACSIN2, PCBP3, PITPNB, PTER, PTMA, PXN, RMC1, SGPL1, SLC25A13, SMC1A, SNRPB, SNRPN, STIM1, THUMPD1, UCHL5, WDR11, WDR91

Column: mmc1.pdf-2-WSB1; mmc2.pdf-9-WSB1
Genes (16): ANKRD44, DOK2, DYNLL1, EFHC1, EIF4A2, GIMAP1, HOPX, MITD1, MT-CO1, MT-CYB, MT-ND5, RNF149, RNFT1, RSRP1, SYS1, XBP1
